Source: Rummagene, which extracts columns of genes from supplementary tables. Genes are given as human symbols even where the study used another organism, and not in the table's order.

Genes (7): FBXO6, FADS2, FASN, GLDC, ATF3, S100A11, ACAT2
Column: fgene-12-763537.nxml--Cholesterol_homeostasis-related_gene
Caption: The detail coefficient value of each gene in the gene signature was listed in **Table 1**  Seven cholesterol homeostasis-associated genes and their coefficient valueACAT2ATF3FADS2FASNFBXO6GLDCS100A11

Paper: PMC8591263
